Paper: PMC10922130
Gene lists read by software from the paper's tables and supplementary files (Rummagene). Names were converted to human gene symbols, whatever the organism studied; row order is not kept.

Column: v319.xml-Table_1-Gene
Genes (5): ACAN, COL1A1, COL2A1, GAPDH, SOX9
